Paper: PMC11657277
Source: Rummagene, which extracts columns of genes from supplementary tables. Genes are given as human symbols even where the study used another organism, and not in the table's order.

Column: 40164_2024_589_MOESM2_ESM.xls-DEG_q0_01_absfc2-Ensembl_Gene_ID
Genes (1566): A2ML1, AASS, ABAT, ABCA8, ABCB1, ABCB4, ABCC3, ABCD1, ABCG2, ABI2, ABI3BP, ABR, ABTB1, ABTB2, ACAP1, ACHE, ACKR2, ACOXL, ACP3, ACP5, ACSL4, ACSM2B, ACSM3, ACSS3, ACVR1C, ADAM11, ADAM19, ADAMTS13, ADAMTS20, ADAMTS9, ADAMTSL2, ADCY1, ADCY9, ADGRA2, ADGRB2, ADGRE1, ADGRE2, ADGRL2, ADGRV1, ADM, ADM2, ADORA2B, ADRB1, AFF2, AGAP2, AGBL2, AIF1, AIF1L, AIM2, AJM1, AKAP12, AKAP9, AKR1B1, AKR1E2, AKT3, AKTIP, ALCAM, ALDH1A1, ALDH2, ALDH3A2, ALDH8A1, ALOX12, ALPK2, AMH, AMOTL2, ANK2, ANKEF1, ANKRD18A, ANKRD55, ANKRD62, ANKRD63, ANO9, ANTXR1, ANXA3, APBB1, APBB2, APOBEC3G, APOBR, APOC1, APOE, APOL3, APOLD1, ARAP3, ARC, AREG, ARHGAP15, ARHGAP22, ARHGAP25, ARHGAP26, ARHGAP27, ARHGAP28, ARHGAP29, ARHGAP33, ARHGDIB, ARHGEF16, ARHGEF17, ARHGEF6, ARHGEF7, ARHGEF9, ARID5B, ARNT2, ARRDC4, ARTN, ARX, AS3MT, ASS1, ASTN1, ATAT1, ATF3, ATP6V1C2, ATP6V1H, ATP8B4, AURKC, AUTS2, AXDND1, AXIN2, AZU1, B3GAT1, B4GALT6, BAIAP2L1, BAIAP3, BANK1, BBC3, BBS2, BCAS1, BCHE, BCL6, BCL6B, BEND7, BEX2, BFSP1, BIN1, BIRC7, BMP10, BMP6, BMX, BOK, BOLA1, BPNT2, BTG2, BTNL3, BTNL8, C12orf75, C1QTNF12, C3AR1, C3orf70, C3orf80, C5AR1, C6orf132, CAB39L, CABLES1, CACFD1, CACNA1F, CACNA1H, CACNA2D4, CALB1, CALN1, CAMKV, CAMSAP3, CAPG, CAPN12, CAPRIN2, CAPS2, CARD14, CARD6, CARMIL2, CASD1, CAV1, CAVIN2, CBLB, CBX7, CBY3, CC2D2A, CCDC116, CCDC141, CCDC152, CCDC154, CCDC17, CCDC183, CCDC24, CCDC30, CCDC33, CCDC70, CCDC74A, CCDC80, CCND1, CCND2, CCNG2, CCNJL, CCR7, CCR8, CCSER1, CD101, CD109, CD163L1, CD164L2, CD180, CD22, CD247, CD33, CD36, CD37, CD3D, CD40, CD44, CD52, CD53, CD70, CD9, CDC42EP3, CDH12, CDH19, CDH4, CDH6, CDH8, CDHR1, CDK20, CDKL5, CDKN1A, CEACAM19, CEBPA, CEBPE, CELF2, CELF4, CELF6, CFAP161, CFAP221, CFAP298-TCP10L, CFAP47, CFHR3, CHAC1, CHCHD7, CHD2, CHD5, CHD9, CHIC1, CHRD, CHRFAM7A, CHRNA3, CHRNA7, CHST2, CHST3, CILP, CITED4, CKAP4, CLCNKA, CLCNKB, CLDN11, CLDN9, CLEC18B, CLEC4M, CLIP3, CMBL, CMTM4, CNEP1R1, CNR1, CNRIP1, CNTN1, CNTNAP2, CNTNAP4, COL15A1, COL23A1, COL24A1, COL25A1, COL2A1, COL3A1, COL5A3, COL6A1, COL6A2, COL9A3, COLEC11, CORIN, CORO1A, COTL1, COX6B2, COXFA4L2, CP, CPA3, CPE, CPLX1, CPNE2, CPNE4, CPVL, CPXM1, CPZ, CRACD, CREB5, CREBRF, CRELD1, CRIM1, CRYAB, CSAG3, CSF2RB, CSNK2A3, CSPG5, CSRP1, CST7, CSTF2T, CT45A1, CT55, CTAGE15, CTDSPL, CTHRC1, CTNNA2, CTSS, CXADR, CXCL8, CXCR4, CYB5A, CYB5R2, CYLD, CYP11A1, CYP26A1, CYP2F1, CYRIA, CYSLTR1, CYSRT1, CYTH4, CYTIP, DAB2, DACH1, DCAF4L2, DCAF8L1, DCAF8L2, DCT, DDAH2, DDI2, DDN, DDX43, DDX53, DDX60, DENND3, DES, DEUP1, DGKH, DHH, DHRS2, DHRS9, DIAPH2, DIRAS3, DLC1, DLEC1, DLX4, DMBX1, DMKN, DNAH11, DNAH6, DNAJB2, DNAJB5, DNAJC12, DOCK10, DOCK2, DOCK4, DOCK5, DOK2, DOK4, DPYSL5, DRD4, DSG3, DSP, DTNA, DUSP21, DUSP8, DYRK1B, DZIP1, EBLN1, EDA2R, EEF1A2, EEPD1, EFCAB12, EFCAB8, EFHD1, EGF, EGFR, EGR1, ELAPOR2, ELMO2, ELOVL2, ELOVL3, ELP3, EMILIN1, EMILIN2, ENAH, ENC1, ENPP1, ENPP3, ENTHD1, EPB41L3, EPB41L4B, EPB42, EPHA4, EPHA5, EPPK1, EPS8, EPSTI1, EPX, ERFL, ERMAP, ERMN, ERRFI1, ERVFRD-1, ERVMER34-1, ESAM, ESPN, ESRRG, ETNK2, ETS1, EVI2B, EVI5L, EXD3, EXO5, EXOC3L4, EXT1, F2RL3, FAAH2, FABP5, FADS6, FAM110B, FAM111B, FAM133A, FAM151B, FAM167A, FAM174B, FAM178B, FAM186A, FAM222A, FAM229A, FAM241B, FAM81B, FAM89A, FAM9B, FAR2, FAT4, FAXDC2, FBLN2, FBXL16, FBXO16, FBXO2, FCER1A, FCHO2, FERMT1, FERMT2, FERMT3, FES, FEV, FEZ1, FEZF1, FGD3, FGF11, FGF13, FGFR1, FHAD1, FHL1, FHL2, FIBCD1, FIGN, FILIP1L, FJX1, FKBP4, FKBP7, FMN2, FMO5, FN1, FOLR1, FOS, FOSL1, FOXA2, FOXC1, FOXD1, FOXH1, FPGT-TNNI3K, FRAS1, FREM1, FREM2, FRG2, FRG2C, FRMD1, FRY, FSBP, FST, FSTL5, FTCD, FYB1, FYN, FZD3, FZD7, FZD8, G0S2, GABRQ, GAGE1, GAGE12B, GAGE12C, GAGE12D, GAGE12E, GAGE12F, GAGE12G, GAGE12J, GAL, GALNT3, GALNT6, GAP43, GAPT, GAREM1, GAS1, GAS2, GAS2L3, GASK1B, GATA4, GCA, GCKR, GCNT1, GDF15, GDF2, GDPD3, GDPD5, GGN, GIMAP2, GJA1, GJA3, GJC1, GJD3, GK, GLCCI1, GLIPR1, GLIPR2, GLUD2, GMFG, GNAL, GNG12, GNG13, GNG2, GNG7, GOLGA6L10, GOLGA8H, GP1BB, GPC6, GPM6A, GPNMB, GPR137B, GPR157, GPR176, GPR85, GPRC5A, GPT2, GRAMD1B, GRB14, GRB7, GRHL1, GRIA2, GRID1, GRID2, GRIN2C, GRIN3B, GRK5, GRPR, GSAP, GSDMD, GSDME, GSTM3, GTF2IRD2, GTF2IRD2B, GUCY1B1, H1-0, H1-5, H2AC11, H2AC13, H2AC15, H2BC7, H2BC9, H3C2, H4C5, H4C9, H6PD, HAND2, HAS1, HDAC5, HDGFL3, HEMGN, HEPACAM2, HES2, HES4, HEY1, HEY2, HEYL, HID1, HIVEP2, HIVEP3, HLA-B, HLA-C, HLX, HMGA2, HMGCS1, HMSD, HMX2, HOOK1, HOXA1, HOXB9, HOXC12, HOXC13, HOXC4, HPCAL4, HPDL, HS6ST1, HSD17B14, HSD17B6, HSF4, HSPA12B, HSPA6, HTR1F, HTRA1, HTRA3, HYAL1, HYI, IFITM1, IFITM2, IFT22, IFTAP, IGDCC4, IGF1, IGF1R, IGFALS, IGFBP4, IGIP, IGSF10, IGSF11, IKBKE, IKZF2, IL12A, IL12RB2, IL16, IL17RE, IL18, IL18R1, IL18RAP, IL23A, IL23R, IL2RB, IL2RG, IL32, IL33R, IL6, IL7, IMPA2, IMPACT, IMPG1, INHBE, INKA1, INPP1, INPP4B, INPP5D, INSR, IRAG2, IRF6, IRF7, IRS1, IRX5, ITGA2, ITGA4, ITGA9, ITGB7, ITIH4, ITPR3, ITPRIPL1, IZUMO4, JAK3, JMY, JPH1, JUN, KANK1, KANK3, KCNE3, KCNH4, KCNMB3, KCNQ5, KCNS3, KCTD12, KIAA1217, KIAA1328, KIAA1671, KIF1A, KIT, KITLG, KLF12, KLF4, KLF6, KLF7, KLHDC8A, KLHL13, KLHL4, KLHL6, KLHL9, KNG1, KRABD2, KRT2, KRTAP19-1, LAG3, LAMA2, LAMB3, LAMC1, LAMP3, LAPTM5, LARGE1, LBHD1, LCP1, LCP2, LDB2, LDHD, LDOC1, LEFTY2, LENG9, LGALS12, LGALS4, LGALSL, LGMN, LHFPL2, LIF, LIMD2, LIME1, LIN28A, LINGO1, LINGO3, LIPG, LIPH, LITAF, LMCD1, LMNTD2, LMO3, LPCAT2, LRCH2, LRFN3, LRIG3, LRP11, LRP3, LRRC1, LRRC36, LRRC3B, LRRC4B, LRRC70, LRRC71, LRRK2, LRRTM1, LRRTM4, LRTM2, LSMEM1, LUM, LURAP1, LURAP1L, LVRN, LYN, LYPLA1, LYSMD4, LYZ, MAB21L1, MACC1, MAGEA1, MAGEA8, MAGEA9, MAGEB1, MAGEB16, MAGEB17, MAGEB2, MAGEC1, MAGEC2, MAGEH1, MAGI1, MAK16, MAMDC4, MAMLD1, MANEAL, MANSC1, MAP10, MAP3K15, MAP3K9, MAPK4, MAPK8IP1, MAPK8IP2, MARVELD1, MAT1A, MATCAP1, MATCAP2, MATK, MBNL3, MCF2, MCOLN3, MDFIC, MDGA1, MDGA2, MEF2A, MEIOSIN, MEIS3, MFAP3L, MGAM, MGAT3, MGAT4A, MIA, MILR1, MISP3, MLC1, MLLT3, MLXIPL, MNMIP1, MNS1, MNX1, MOCS1, MORC1, MOV10L1, MPDZ, MPP7, MPPE1, MRPL15, MRPL47, MRPS22, MS4A2, MS4A3, MS4A4A, MS4A6A, MST1, MTARC1, MTARC2, MTCL2, MTMR11, MTUS1, MUC12, MUC15, MUC19, MUC3A, MUC4, MUSTN1, MVP, MXD1, MXD3, MYBL1, MYCBPAP, MYEOV, MYH14, MYLK, MYO16, MYO1B, MYO1F, MYT1, MYZAP, NAA11, NAALAD2, NAALADL1, NAP1L2, NAP1L3, NAV1, NBDY, NCALD, NCF4, NCR1, NDRG4, NEB, NEBL, NECTIN3, NEFH, NEURL1, NGFR, NINJ2, NINL, NKAIN2, NKD2, NLGN1, NLRC5, NLRX1, NMNAT3, NOL3, NOTCH2, NOVA1, NPAP1, NPC1L1, NPDC1, NPHS1, NPIPA8, NPW, NPY1R, NR4A1, NR5A1, NR5A2, NRCAM, NREP, NRN1L, NRROS, NTAN1, NTN1, NTRK1, NTS, NTSR1, NUPR1, NXF3, NXN, NYAP1, OAF, OAS3, OGDHL, OGN, OPRL1, OR2A4, OR51B5, OR51I1, OSGIN1, OSM, OSMR, OTUB2, OTUD1, P2RX1, P2RX5, P2RX7, P2RY11, P4HTM, PABPC1L, PABPC4L, PACSIN1, PAGE1, PAGE2B, PALM2AKAP2, PAQR8, PARD3, PARP11, PBLD, PBX1, PBX3, PCDH10, PCDH15, PCDHB15, PCDHB2, PCK1, PCLO, PCOLCE, PCSK6, PCYT1B, PDE1B, PDE4D, PDE8A, PDE9A, PDGFA, PDGFB, PDGFD, PDIA2, PDK2, PDK3, PDK4, PDLIM4, PEAR1, PECAM1, PGCKA1, PGLYRP4, PHACTR2, PHGDH, PHLDA1, PHLDA2, PHLPP2, PHOSPHO1, PI16, PIEZO2, PIK3AP1, PIK3CG, PIK3R3, PINLYP, PIP5KL1, PITPNC1, PIWIL4, PKD2, PKDCC, PKHD1, PKHD1L1, PKLR, PLAAT5, PLAGL1, PLAT, PLAU, PLB1, PLBD1, PLCB2, PLCB4, PLCD1, PLD2, PLD4, PLEKHA1, PLEKHA7, PLEKHB1, PLEKHG5, PLEKHH1, PLEKHN1, PLOD2, PLPBP, PLPP3, PLPP7, PLSCR4, PLTP, PLXDC2, PM20D2, PNCK, PNMA3, PNMT, PNPLA4, PNRC1, PODXL, POLN, POLR1H, POP1, POPDC1, POPDC3, PPARD, PPFIA4, PPFIBP2, PPM1E, PPOX, PPP1R13B, PPP1R14C, PPP1R15A, PPP1R1C, PPP1R3C, PPP2R2B, PPP4R3C, PRAF2, PRAG1, PRDM11, PRDM6, PRELP, PRF1, PRG2, PRICKLE1, PRKCZ, PRKD1, PRKN, PRMT5, PROX1, PRR16, PRR29, PRR35, PRR9, PRRT1, PRRT2, PRSS23, PRSS53, PRSS57, PRSS8, PRTG, PRXL2A, PSD3, PTCH2, PTGES, PTGIR, PTGS1, PTH2R, PTN, PTPN13, PTPN14, PTPN21, PTPN22, PTPN6, PTPN7, PTPRC, PTPRF, PTX3, PXYLP1, PYGO1, QRICH2, QRSL1, RAB11FIP3, RAB20, RAB26, RAB27B, RAB32, RAB33B, RAB3C, RAD21L1, RAG2, RALGPS2, RAPGEF5, RARG, RASA4B, RASAL2, RASGRP1, RASGRP4, RB1CC1, RBL2, RBM11, RBM20, RBPMS2, RCN1, RECK, REDIC1, REEP1, REEP2, REN, REPS2, RERGL, RETREG1, RFPL4AL1, RGL3, RGPD2, RGPD3, RGPD5, RGS16, RGS20, RHBDF1, RHBDF2, RHBDL3, RHEX, RHOB, RHOH, RIMS3, RIN1, RIN3, RIPOR2, RLN3, RNF152, RNF182, RNF183, RNF207, RNF208, RNF224, RNFT2, ROBO3, RPA4, RPF2, RPL22L1, RPL39L, RPS10-NUDT3, RPS20, RSPH1, RTBDN, RTKN2, RTL1, RUMY2, RUNX2, RUNX3, RXRA, RYR2, S100A3, S100A4, S100A6, S100P, S1PR1, S1PR3, SAMD11, SAP25, SARDH, SAT2, SC5D, SCARF1, SCD, SCGN, SCIN, SCML2, SCN8A, SCNN1D, SCRT2, SCX, SDC1, SDC2, SEC22B, SEC61A2, SECTM1, SELPLG, SEMA3B, SEMA3C, SEMA3F, SEPTIN4, SEPTIN5, SERPINB8, SERPING1, SETBP1, SGCZ, SGIP1, SGK2, SGMS2, SGPP2, SH2D1B, SH2D2A, SH3GL3, SH3KBP1, SH3PXD2A, SH3PXD2B, SH3TC2, SHCBP1, SHF, SHISA8, SIAH1, SIGLEC10, SIGLEC11, SIGLEC9, SIGMAR1, SIX1, SLAMF6, SLC12A5, SLC14A1, SLC16A10, SLC16A8, SLC18A2, SLC1A4, SLC22A17, SLC22A31, SLC25A34, SLC25A48, SLC26A11, SLC2A12, SLC2A4, SLC2A4RG, SLC2A6, SLC30A10, SLC30A4, SLC34A3, SLC35F3, SLC39A11, SLC39A14, SLC44A5, SLC45A2, SLC4A1, SLC4A3, SLC67A1, SLC6A19, SLC6A8, SLC7A11, SLC7A2, SLC7A4, SLC7A8, SLC8A1, SLC8A2, SLC9A5, SLC9A7, SLC9A9, SLCO1A2, SLCO2B1, SLIT2, SMAD1, SMAGP, SMARCD3, SMIM14, SMPD3, SMTNL1, SNAI3, SNCA, SNPH, SNTG1, SNX19, SOX13, SOX6, SP5, SP8, SP9, SPAG16, SPAG17, SPANXB1, SPATA22, SPATA31A6, SPATA31C1, SPATA31C2, SPATA6L, SPEF2, SPINK5, SPOCD1, SPOCK3, SPRED3, SPSB1, SRGN, SRPX, SRPX2, SSC4D, SSUH2, SSX1, SSX2B, SSX7, ST3GAL5, ST3GAL6, ST6GAL1, ST6GALNAC3, ST8SIA4, STAB1, STAC3, STAP1, STARD13, STARD3NL, STEAP1, STING1, STK31, STON1, STON2, STOX1, STPG3, STRA6, STRA8, STXBP5, STXBP6, SUGCT, SULT1A1, SULT2A1, SULT4A1, SUSD2, SUSD3, SYBU, SYCP2, SYCP3, SYK, SYNE2, SYNE3, SYNE4, SYNM, SYT10, SYT3, SYTL1, SYTL4, SYTL5, TAC3, TANC2, TAS2R19, TBC1D10C, TBCEL, TBX1, TBX10, TBX15, TBX2, TBX3, TBXA2R, TBXAS1, TCEA1, TCEA2, TCEAL1, TDO2, TDRD5, TDRP, TENM3, TENT5D, TESPA1, TEX11, TEX15, TFAP2B, TFF1, TFPI, TGFB1I1, TGFBR2, TGM1, TGS1, THBS1, THBS2, THRB, THRSP, THSD7A, TICAM2, TIMP2, TIMP3, TINAGL1, TKTL1, TLN2, TLX1, TMC3, TMC5, TMC7, TMCC3, TMCO4, TMEM108, TMEM116, TMEM132A, TMEM145, TMEM156, TMEM163, TMEM170B, TMEM179, TMEM184A, TMEM185A, TMEM191B, TMEM191C, TMEM247, TMEM255B, TMEM272, TMEM51, TMEM68, TMEM74, TMEM91, TMPRSS15, TMPRSS3, TMSB4X, TMTC2, TNFRSF14, TNFRSF21, TNFRSF25, TNFRSF8, TNS3, TOM1L1, TOP6BL, TP53I11, TP53INP1, TP53TG3E, TP73, TPBG, TPD52, TPTE, TPTE2, TRABD2A, TRDN, TREML2, TRERF1, TRIM17, TRIM2, TRIM26, TRIM36, TRIM50, TRIM67, TRIM71, TRPA1, TRPC1, TSC22D3, TSKS, TSPAN18, TSPAN33, TSPAN6, TSPAN7, TSPOAP1, TSPYL5, TSSK3, TTC23, TTYH3, TUBB8, TUFT1, TVP23C-CDRT4, TWIST1, TXK, TXNDC2, TXNIP, TXNRD3, UBASH3A, UBE2E2, UBL3, UBTD2, UCN, UGT2A3, UGT2B11, UGT2B28, ULBP1, ULBP2, ULBP3, USH1G, USP13, USP44, VANGL2, VASH2, VAV1, VAV2, VCX, VCX3A, VDR, VEGFA, VEGFD, VENTX, VEPH1, VGLL4, VPS37D, VSIG4, VTN, VWA7, VWDE, VWF, WARS2, WAS, WDR17, WDR54, WDR97, WIPF1, WLS, WSCD1, WSCD2, WWC3, XAGE1A, YAP1, YJEFN3, YPEL1, YPEL3, YPEL4, ZBTB18, ZBTB46, ZBTB8A, ZC3H12B, ZC3H12C, ZC3H6, ZC4H2, ZDBF2, ZDHHC11B, ZDHHC15, ZDHHC19, ZDHHC23, ZFAND4, ZFHX4, ZFP30, ZFP36, ZFP82, ZMAT1, ZNF100, ZNF112, ZNF140, ZNF182, ZNF208, ZNF229, ZNF248, ZNF253, ZNF257, ZNF287, ZNF300, ZNF319, ZNF329, ZNF331, ZNF33A, ZNF345, ZNF365, ZNF385B, ZNF404, ZNF416, ZNF418, ZNF419, ZNF446, ZNF449, ZNF462, ZNF467, ZNF483, ZNF486, ZNF488, ZNF492, ZNF493, ZNF501, ZNF503, ZNF516, ZNF521, ZNF527, ZNF540, ZNF550, ZNF563, ZNF573, ZNF585A, ZNF585B, ZNF594, ZNF597, ZNF605, ZNF606, ZNF607, ZNF610, ZNF613, ZNF618, ZNF626, ZNF658, ZNF671, ZNF676, ZNF680, ZNF681, ZNF69, ZNF697, ZNF71, ZNF718, ZNF724, ZNF726, ZNF727, ZNF730, ZNF736, ZNF737, ZNF773, ZNF790, ZNF821, ZNF837, ZNF85, ZNF883, ZNF90, ZNF91, ZNF98, ZSCAN16, ZSCAN18, ZSWIM5
